Paper: PMC9122932 (part 7 of 23)
Gene lists read by software from the paper's tables and supplementary files (Rummagene). Names were converted to human gene symbols, whatever the organism studied; row order is not kept.

Column: 41598_2022_12610_MOESM2_ESM.xlsx-Supplementary_Table_S9-Unnamed_379
Caption: of patients in the BKT cohort are shown in Table 1 and Supplementary Table **S1**  Supplementary Tables
Genes (14): PSMA7, PSMB9, FLT1, VEGFA, IL1B, MNT, IRS1, MEIOB, YWHAE, RGCC, ROCK2, ERCC2, DACT1, RCC2

Column: 41598_2022_12610_MOESM2_ESM.xlsx-Supplementary_Table_S9-Unnamed_380
Caption: of patients in the BKT cohort are shown in Table 1 and Supplementary Table **S1**  Supplementary Tables
Genes (14): ANKK1, AR, YWHAG, NSFL1C, PSMG2, IL10, HIPK2, VEGFB, FZR1, KIF23, PSMB1, EREG, SULF1, CD200

Column: 41598_2022_12610_MOESM2_ESM.xlsx-Supplementary_Table_S9-Unnamed_381
Caption: of patients in the BKT cohort are shown in Table 1 and Supplementary Table **S1**  Supplementary Tables
Genes (13): INCENP, ZNF16, SETD2, PSMB10, VEGFC, AKT1, ADAMTS1, TEX14, EPGN, FLT3, SAXO6, ISL1, TAOK3

Column: 41598_2022_12610_MOESM2_ESM.xlsx-Supplementary_Table_S9-Unnamed_382
Caption: of patients in the BKT cohort are shown in Table 1 and Supplementary Table **S1**  Supplementary Tables
Genes (13): VPS4B, CRLF3, INHBA, ZNF207, CNEP1R1, PSMB2, BABAM1, FLT3LG, ITGA2, MEPCE, PSMC1, VIP, ERCC3

Column: 41598_2022_12610_MOESM2_ESM.xlsx-Supplementary_Table_S9-Unnamed_383
Caption: of patients in the BKT cohort are shown in Table 1 and Supplementary Table **S1**  Supplementary Tables
Genes (13): LGMN, ERCC4, INS, PSMC2, MACROH2A1, BTG2, ITGA4, WNT2, BRD7, PSMB3, FLT4, ANKRD31, PDE3A

Column: 41598_2022_12610_MOESM2_ESM.xlsx-Supplementary_Table_S9-Unnamed_384
Caption: of patients in the BKT cohort are shown in Table 1 and Supplementary Table **S1**  Supplementary Tables
Genes (14): KIF20B, RACGAP1, ITGAV, ANAPC5, RPRM, ASPH, ALMS1, PSMC3, ERCC6, PSMB4, WNT5A, SYCE2, INSR, TMEM131L

Column: 41598_2022_12610_MOESM2_ESM.xlsx-Supplementary_Table_S9-Unnamed_385
Caption: of patients in the BKT cohort are shown in Table 1 and Supplementary Table **S1**  Supplementary Tables
Genes (14): ANAPC7, ITGB1, PSMB5, GTF2H1, MSX1, ASAH2, ERF, TUBA1A, PSMC4, ESPL1, ITGAX, SNX33, WNT7A, MINAR1

Column: 41598_2022_12610_MOESM2_ESM.xlsx-Supplementary_Table_S9-Unnamed_386
Caption: of patients in the BKT cohort are shown in Table 1 and Supplementary Table **S1**  Supplementary Tables
Genes (14): DLGAP5, ERH, TMOD3, PSMA1, WNT10B, ICOSLG, ZNF655, PSMB6, SUN2, YTHDF2, MSX2, PSMC5, KCNA5, ITGB1

Column: 41598_2022_12610_MOESM2_ESM.xlsx-Supplementary_Table_S9-Unnamed_387
Caption: of patients in the BKT cohort are shown in Table 1 and Supplementary Table **S1**  Supplementary Tables
Genes (14): PSMB7, PSMC6, ITGB3, ARF1, XBP1, RAD54B, BRCC3, CDK1, FN1, ANAPC2, AKT2, LCMT1, PSMA2, MXI1

Column: 41598_2022_12610_MOESM2_ESM.xlsx-Supplementary_Table_S9-Unnamed_388
Caption: of patients in the BKT cohort are shown in Table 1 and Supplementary Table **S1**  Supplementary Tables
Genes (14): CDC6, USP17L2, MYC, PCBP4, XDH, TNS2, TRIAP1, FBXO7, PSMA3, HAUS3, ERN1, CNOT7, PSMB8, JAK2

Column: 41598_2022_12610_MOESM2_ESM.xlsx-Supplementary_Table_S9-Unnamed_389
Caption: of patients in the BKT cohort are shown in Table 1 and Supplementary Table **S1**  Supplementary Tables
Genes (14): PSMA4, ZFP36, ESRRB, GPSM2, MYOD1, KIF2A, UFL1, PSMD1, NIPBL, PSMB9, JAK3, KIF14, PAGR1, CHMP5

Column: 41598_2022_12610_MOESM2_ESM.xlsx-Supplementary_Table_S9-Unnamed_390
Caption: of patients in the BKT cohort are shown in Table 1 and Supplementary Table **S1**  Supplementary Tables
Genes (14): DICER1, SCG2, MECOM, PSMA5, PSMD2, GTSE1, CDC25A, MYOG, PSMG2, KIF11, CDC73, JUN, CATSPERZ, GPR132

Column: 41598_2022_12610_MOESM2_ESM.xlsx-Supplementary_Table_S9-Unnamed_391
Caption: of patients in the BKT cohort are shown in Table 1 and Supplementary Table **S1**  Supplementary Tables
Genes (14): POC1A, RNASEH2B, PSMD3, PDCL3, RPA4, DTL, SIRT1, PSMB10, AREG, CDC25B, EVI2B, NDN, KIFC1, PSMA6

Column: 41598_2022_12610_MOESM2_ESM.xlsx-Supplementary_Table_S9-Unnamed_392
Caption: of patients in the BKT cohort are shown in Table 1 and Supplementary Table **S1**  Supplementary Tables
Genes (14): EZH2, ANAPC11, CNOT10, CDC25C, KIF25, ZFPM2, ANAPC4, PSMC1, KCNA5, ATM, BACH1, WDR77, E2F8, PSMA7

Column: 41598_2022_12610_MOESM2_ESM.xlsx-Supplementary_Table_S9-Unnamed_393
Caption: of patients in the BKT cohort are shown in Table 1 and Supplementary Table **S1**  Supplementary Tables
Genes (13): NELL1, PSMB1, PSMC2, PDGFB, ANAPC15, NOX5, FBXO31, FANCA, CDC42, SERTAD1, OTP, KIF22, PSMD4

Column: 41598_2022_12610_MOESM2_ESM.xlsx-Supplementary_Table_S9-Unnamed_394
Caption: of patients in the BKT cohort are shown in Table 1 and Supplementary Table **S1**  Supplementary Tables
Genes (14): NF1, THOC1, PSMB2, PSMD5, KPNB1, CDC73, FANCD2, PSMC3, NEK11, HEY2, PDGFRB, KDR, AHCTF1, DONSON

Column: 41598_2022_12610_MOESM2_ESM.xlsx-Supplementary_Table_S9-Unnamed_395
Caption: of patients in the BKT cohort are shown in Table 1 and Supplementary Table **S1**  Supplementary Tables
Genes (13): PSMD7, NF2, PSMC4, VASH2, ATAD5, TNFRSF13B, CHMP3, NOP53, RTTN, RHOA, FAP, KIT, PSMB3

Column: 41598_2022_12610_MOESM2_ESM.xlsx-Supplementary_Table_S9-Unnamed_396
Caption: of patients in the BKT cohort are shown in Table 1 and Supplementary Table **S1**  Supplementary Tables
Genes (13): NFIB, PSMC5, FOLR2, PSMB4, ASPM, STOX1, PSMD8, ESRP2, UIMC1, CENPW, ANXA1, CEP76, ARG1

Column: 41598_2022_12610_MOESM2_ESM.xlsx-Supplementary_Table_S9-Unnamed_397
Caption: of patients in the BKT cohort are shown in Table 1 and Supplementary Table **S1**  Supplementary Tables
Genes (13): PSMD9, KRAS, PSMB5, CCNY, NSL1, SUZ12, NGF, JADE1, PIK3C3, H2AX, NR4A3, PSMC6, RHOB

Column: 41598_2022_12610_MOESM2_ESM.xlsx-Supplementary_Table_S9-Unnamed_398
Caption: of patients in the BKT cohort are shown in Table 1 and Supplementary Table **S1**  Supplementary Tables
Genes (13): PSMB6, PIN1, MORC3, DDIAS, PCBP4, RHOC, ZNF703, KRT6A, NGFR, HCFC1, PSMD10, CTC1, SIN3A

Column: 41598_2022_12610_MOESM2_ESM.xlsx-Supplementary_Table_S9-Unnamed_399
Caption: of patients in the BKT cohort are shown in Table 1 and Supplementary Table **S1**  Supplementary Tables
Genes (13): PKD1, ZNF385A, PIK3R4, STMN1, NKX3-1, GJC2, SKA1, PSMB7, NANOGP8, PSMD1, IFT74, CLCF1, DBF4B

Column: 41598_2022_12610_MOESM2_ESM.xlsx-Supplementary_Table_S9-Unnamed_400
Caption: of patients in the BKT cohort are shown in Table 1 and Supplementary Table **S1**  Supplementary Tables
Genes (13): HHEX, PSMD11, HES5, OR51E2, HEPACAM, PSMD2, PKD2, PSMB8, PRAME, SYF2, LIG1, CEP290, NME1

Column: 41598_2022_12610_MOESM2_ESM.xlsx-Supplementary_Table_S9-Unnamed_401
Caption: of patients in the BKT cohort are shown in Table 1 and Supplementary Table **S1**  Supplementary Tables
Genes (13): GDF5, PKHD1, PSMD12, CEP63, REEP3, LMNA, NODAL, RBFOX2, HLA-G, KANK2, PSMD3, PRAMEF12, PSMB9

Column: 41598_2022_12610_MOESM2_ESM.xlsx-Supplementary_Table_S9-Unnamed_402
Caption: of patients in the BKT cohort are shown in Table 1 and Supplementary Table **S1**  Supplementary Tables
Genes (13): RHOG, PSMD13, SKA3, NOS3, PLAGL1, ARL3, SH2B1, CDK5RAP3, DYSF, PSMG2, FOSL2, HMMR, PSMD4

Column: 41598_2022_12610_MOESM2_ESM.xlsx-Supplementary_Table_S9-Unnamed_403
Caption: of patients in the BKT cohort are shown in Table 1 and Supplementary Table **S1**  Supplementary Tables
Genes (13): PSMD5, PSMB10, CHMP2B, NR4A1, PLK1, PSME1, C6orf89, GTPBP4, CEP70, FZD7, NOTCH1, PRAMEF8, LRP5

Column: 41598_2022_12610_MOESM2_ESM.xlsx-Supplementary_Table_S9-Unnamed_404
Caption: of patients in the BKT cohort are shown in Table 1 and Supplementary Table **S1**  Supplementary Tables
Genes (12): CCN3, PRAMEF17, FOXA1, PLRG1, DDAH1, PSMC1, HINFP, HMGA2, PSMD7, PSME2, FEN1, EPPK1

Column: 41598_2022_12610_MOESM2_ESM.xlsx-Supplementary_Table_S9-Unnamed_405
Caption: of patients in the BKT cohort are shown in Table 1 and Supplementary Table **S1**  Supplementary Tables
Genes (12): LAMB1, FER, PSMD8, C2CD3, PML, PTEN, NPM1, APAF1, SACK1D, PSMC2, NUP62, BTBD10

Column: 41598_2022_12610_MOESM2_ESM.xlsx-Supplementary_Table_S9-Unnamed_406
Caption: of patients in the BKT cohort are shown in Table 1 and Supplementary Table **S1**  Supplementary Tables
Genes (12): PSMC3, L3MBTL1, LDOC1, FES, KAT14, WNT4, NPPC, LAMC1, CDT1, PSMD9, HNRNPU, FOXN1

Column: 41598_2022_12610_MOESM2_ESM.xlsx-Supplementary_Table_S9-Unnamed_407
Caption: of patients in the BKT cohort are shown in Table 1 and Supplementary Table **S1**  Supplementary Tables
Genes (12): TMEM14B, ATOH8, LAMC2, ANLN, APBB1, DHFR, FGF8, SSBP3, PSMD10, PDXP, SENP6, NPR1

Column: 41598_2022_12610_MOESM2_ESM.xlsx-Supplementary_Table_S9-Unnamed_408
Caption: of patients in the BKT cohort are shown in Table 1 and Supplementary Table **S1**  Supplementary Tables
Genes (11): PSMC4, NPR3, FGF10, LEP, APBB2, GJC2, ANKRD17, SLC7A11, FBXW5, LGR5, CDC7

Column: 41598_2022_12610_MOESM2_ESM.xlsx-Supplementary_Table_S9-Unnamed_409
Caption: of patients in the BKT cohort are shown in Table 1 and Supplementary Table **S1**  Supplementary Tables
Genes (11): PSMC5, SH3BP4, CAV1, GIGYF2, NTRK1, APC, PSMD11, LGALS9, MAPK15, CDC45, POU4F1

Column: 41598_2022_12610_MOESM2_ESM.xlsx-Supplementary_Table_S9-Unnamed_410
Caption: of patients in the BKT cohort are shown in Table 1 and Supplementary Table **S1**  Supplementary Tables
Genes (11): ROR2, CCDC69, GFI1B, CASK, PSMC6, HPGD, LHX1, FGFR1, ATRX, SGK3, PSMD12

Column: 41598_2022_12610_MOESM2_ESM.xlsx-Supplementary_Table_S9-Unnamed_411
Caption: of patients in the BKT cohort are shown in Table 1 and Supplementary Table **S1**  Supplementary Tables
Genes (10): CAV2, HRAS, OR1A2, CASP2, PCBP4, FGFR2, INO80, PSMD13, LIF, ALK

Column: 41598_2022_12610_MOESM2_ESM.xlsx-Supplementary_Table_S9-Unnamed_412
Caption: of patients in the BKT cohort are shown in Table 1 and Supplementary Table **S1**  Supplementary Tables
Genes (10): MAD1L1, ALOX12, PAF1, TNFSF11, PSME1, PSMD1, LIFR, PRMT2, FHL1, GAS1

Column: 41598_2022_12610_MOESM2_ESM.xlsx-Supplementary_Table_S9-Unnamed_413
Caption: of patients in the BKT cohort are shown in Table 1 and Supplementary Table **S1**  Supplementary Tables
Genes (11): GAS2, ATF5, PSMD2, PSME2, USP44, TP63, FXN, OGN, LIG4, MAP10, PRMT1

Column: 41598_2022_12610_MOESM2_ESM.xlsx-Supplementary_Table_S9-Unnamed_414
Caption: of patients in the BKT cohort are shown in Table 1 and Supplementary Table **S1**  Supplementary Tables
Genes (11): CEP78, PTEN, PHLDA1, ATP5F1A, PSMD3, RUNX3, FRK, SHC4, GAS6, APEX1, MED1

Column: 41598_2022_12610_MOESM2_ESM.xlsx-Supplementary_Table_S9-Unnamed_415
Caption: of patients in the BKT cohort are shown in Table 1 and Supplementary Table **S1**  Supplementary Tables
Genes (9): HES1, ABRAXAS1, VASH1, TNFSF12, HAUS6, PSMD4, SPDYA, OPRM1, PRAMEF4

Column: 41598_2022_12610_MOESM2_ESM.xlsx-Supplementary_Table_S9-Unnamed_416
Caption: of patients in the BKT cohort are shown in Table 1 and Supplementary Table **S1**  Supplementary Tables
Genes (11): PTGS2, BIRC2, NDE1, CEP164, PSMD5, NRP2, FBXL3, DYRK3, LRP2, OSM, CNOT6L

Column: 41598_2022_12610_MOESM2_ESM.xlsx-Supplementary_Table_S9-Unnamed_417
Caption: of patients in the BKT cohort are shown in Table 1 and Supplementary Table **S1**  Supplementary Tables
Genes (11): NRP1, CNOT6, PHGDH, HSF1, IL27, PSMD7, SPDL1, LRP5, BRSK1, FOXG1, OVOL1

Column: 41598_2022_12610_MOESM2_ESM.xlsx-Supplementary_Table_S9-Unnamed_418
Caption: of patients in the BKT cohort are shown in Table 1 and Supplementary Table **S1**  Supplementary Tables
Genes (10): CHMP1B, MTA3, LTA, CUL4B, HAUS4, HSPA1A, NOX4, ALOX15B, CFLAR, MAPRE1

Column: 41598_2022_12610_MOESM2_ESM.xlsx-Supplementary_Table_S9-Unnamed_419
Caption: of patients in the BKT cohort are shown in Table 1 and Supplementary Table **S1**  Supplementary Tables
Genes (11): TIPIN, PSMD8, GATA6, ALDH1A2, ARNT, CUL4A, HSPA1B, MAPRE3, MTOR, HECW2, CNOT6

Column: 41598_2022_12610_MOESM2_ESM.xlsx-Supplementary_Table_S9-Unnamed_420
Caption: of patients in the BKT cohort are shown in Table 1 and Supplementary Table **S1**  Supplementary Tables
Genes (11): FRZB, PINX1, HSPA2, PAK1, CUL3, LTBP3, FBXO5, PSMD9, SIRT2, APLN, RPTOR

Column: 41598_2022_12610_MOESM2_ESM.xlsx-Supplementary_Table_S9-Unnamed_421
Caption: of patients in the BKT cohort are shown in Table 1 and Supplementary Table **S1**  Supplementary Tables
Genes (11): KAT2A, PAWR, CUL1, TAOK1, KRIT1, TRIM32, AURKAIP1, FSHB, PSMD10, HSP90AA1, LTF

Column: 41598_2022_12610_MOESM2_ESM.xlsx-Supplementary_Table_S9-Unnamed_422
Caption: of patients in the BKT cohort are shown in Table 1 and Supplementary Table **S1**  Supplementary Tables
Genes (12): NR5A2, OPN1MW, GJC2, USP28, LYN, HSP90AB1, PAX6, PHIP, BTRC, PPP1R9B, FOXC1, USP29

Column: 41598_2022_12610_MOESM2_ESM.xlsx-Supplementary_Table_S9-Unnamed_423
Caption: of patients in the BKT cohort are shown in Table 1 and Supplementary Table **S1**  Supplementary Tables
Genes (11): PSMD11, WNT3A, USP47, OFD1, PTPN3, FOXP3, TPX2, HUS1, LATS2, USP37, FTH1

Column: 41598_2022_12610_MOESM2_ESM.xlsx-Supplementary_Table_S9-Unnamed_424
Caption: of patients in the BKT cohort are shown in Table 1 and Supplementary Table **S1**  Supplementary Tables
Genes (11): ABL1, CKAP2, HYAL1, LACRT, MED31, PIWIL2, KLHL22, PAXIP1, BRINP2, PTPN6, PSMD12

Column: 41598_2022_12610_MOESM2_ESM.xlsx-Supplementary_Table_S9-Unnamed_425
Caption: of patients in the BKT cohort are shown in Table 1 and Supplementary Table **S1**  Supplementary Tables
Genes (10): SEMA5A, STXBP4, PTPRC, ZFYVE19, NINL, GEM, CCAR2, CEP192, PSMD13, ZBTB7B

Column: 41598_2022_12610_MOESM2_ESM.xlsx-Supplementary_Table_S9-Unnamed_426
Caption: of patients in the BKT cohort are shown in Table 1 and Supplementary Table **S1**  Supplementary Tables
Genes (11): NANOS2, GAL, PSME1, PPP1R10, CLDN1, GFI1, PTPN11, RICTOR, CEP131, LSM10, BAX

Column: 41598_2022_12610_MOESM2_ESM.xlsx-Supplementary_Table_S9-Unnamed_427
Caption: of patients in the BKT cohort are shown in Table 1 and Supplementary Table **S1**  Supplementary Tables
Genes (11): FYN, CTDSP1, BRINP3, IFT52, PSME2, HAUS2, PYGO2, CCNB3, CEP152, HBP1, PTPRK

Column: 41598_2022_12610_MOESM2_ESM.xlsx-Supplementary_Table_S9-Unnamed_428
Caption: of patients in the BKT cohort are shown in Table 1 and Supplementary Table **S1**  Supplementary Tables
Genes (11): CNOT12, XRCC6, ID1, RGN, RFWD3, GJA1, PTCH1, BARD1, A4GNT, RHOU, FOXE3

Column: 41598_2022_12610_MOESM2_ESM.xlsx-Supplementary_Table_S9-Unnamed_429
Caption: of patients in the BKT cohort are shown in Table 1 and Supplementary Table **S1**  Supplementary Tables
Genes (11): ING4, CHORDC1, BAX, PTEN, PPP2R1A, EPGN, ID2, CDC14B, MARVELD3, CNOT1, BCAT1

Column: 41598_2022_12610_MOESM2_ESM.xlsx-Supplementary_Table_S9-Unnamed_430
Caption: of patients in the BKT cohort are shown in Table 1 and Supplementary Table **S1**  Supplementary Tables
Genes (10): MYO16, BCL6B, AKAP8L, PPP2R5B, RAD1, CEND1, RAD17, IHO1, CDC14A, ACVR2A

Column: 41598_2022_12610_MOESM2_ESM.xlsx-Supplementary_Table_S9-Unnamed_431
Caption: of patients in the BKT cohort are shown in Table 1 and Supplementary Table **S1**  Supplementary Tables
Genes (11): MLH3, FBXW7, RAD21, CDK10, MAD2L1, AMBN, USP33, ATRAID, ID3, NOG, CTDSP1

Column: 41598_2022_12610_MOESM2_ESM.xlsx-Supplementary_Table_S9-Unnamed_432
Caption: of patients in the BKT cohort are shown in Table 1 and Supplementary Table **S1**  Supplementary Tables
Genes (11): PDS5B, PIDD1, SSNA1, BAMBI, SND1, RRAGD, SIRT6, ID4, AIMP1, SMAD3, RAD51C

Column: 41598_2022_12610_MOESM2_ESM.xlsx-Supplementary_Table_S9-Unnamed_433
Caption: of patients in the BKT cohort are shown in Table 1 and Supplementary Table **S1**  Supplementary Tables
Genes (11): PRKD2, MTBP, RAD51B, DCDC1, KLF13, ITGB1BP1, MAP4, RAD9A, FOXM1, DYNLL1, SMPD3

Column: 41598_2022_12610_MOESM2_ESM.xlsx-Supplementary_Table_S9-Unnamed_434
Caption: of patients in the BKT cohort are shown in Table 1 and Supplementary Table **S1**  Supplementary Tables
Genes (11): NANOS3, SMC1B, MAX, ATP5IF1, RAD17, ENPP3, CDC23, ASPM, HAUS7, RB1, WAPL

Column: 41598_2022_12610_MOESM2_ESM.xlsx-Supplementary_Table_S9-Unnamed_435
Caption: of patients in the BKT cohort are shown in Table 1 and Supplementary Table **S1**  Supplementary Tables
Genes (11): WWTR1, TRIM35, KCNH5, CDKL4, PIM3, RBBP8, FOXP2, CNOT11, RAD21, RIPK1, GHRL

Column: 41598_2022_12610_MOESM2_ESM.xlsx-Supplementary_Table_S9-Unnamed_436
Caption: of patients in the BKT cohort are shown in Table 1 and Supplementary Table **S1**  Supplementary Tables
Genes (11): SERPINF1, CDK19, ACVRL1, RAD51, TUBG2, MCM2, PRKACA, MCIDAS, RBL1, CRADD, TSLIG3A

Column: 41598_2022_12610_MOESM2_ESM.xlsx-Supplementary_Table_S9-Unnamed_437
Caption: of patients in the BKT cohort are shown in Table 1 and Supplementary Table **S1**  Supplementary Tables
Genes (11): RAB11A, MCM3, VPS4A, CUL9, RBL2, PRPF40A, CYP7B1, RB1, IFNG, SYF2, ATP8A2

Column: 41598_2022_12610_MOESM2_ESM.xlsx-Supplementary_Table_S9-Unnamed_438
Caption: of patients in the BKT cohort are shown in Table 1 and Supplementary Table **S1**  Supplementary Tables
Genes (12): TUBGCP4, CLASP2, SENP2, PHB1, PKIA, KANK2, CNOT6, IFNW1, RBBP4, CD34, MCM4, CDC16

Column: 41598_2022_12610_MOESM2_ESM.xlsx-Supplementary_Table_S9-Unnamed_439
Caption: of patients in the BKT cohort are shown in Table 1 and Supplementary Table **S1**  Supplementary Tables
Genes (12): CHMP2A, SERPINE2, CCND1, SCARB1, IGF1, RBBP7, CHD5, NAE1, POGZ, MTA3, SLF2, MCM5

Column: 41598_2022_12610_MOESM2_ESM.xlsx-Supplementary_Table_S9-Unnamed_440
Caption: of patients in the BKT cohort are shown in Table 1 and Supplementary Table **S1**  Supplementary Tables
Genes (12): UBE2S, BCL2, PKD2, CEP72, MAGED1, MCM6, RBBP8, IGF2, PHF8, HECW2, PPP1R16B, CCNB1

Column: 41598_2022_12610_MOESM2_ESM.xlsx-Supplementary_Table_S9-Unnamed_441
Caption: of patients in the BKT cohort are shown in Table 1 and Supplementary Table **S1**  Supplementary Tables
Genes (12): RPTOR, PHOX2B, RBL1, PLA2G2A, PRKAR1A, GLI1, MCM7, RDX, SMC5, GEN1, CHTOP, NR1D1

Column: 41598_2022_12610_MOESM2_ESM.xlsx-Supplementary_Table_S9-Unnamed_442
Caption: of patients in the BKT cohort are shown in Table 1 and Supplementary Table **S1**  Supplementary Tables
Genes (12): RBL2, CDK5RAP2, SGSM3, APP, CCND2, TAOK1, PLG, MTSS1, LDLRAP1, UPF1, ANKLE2, MDM2

Column: 41598_2022_12610_MOESM2_ESM.xlsx-Supplementary_Table_S9-Unnamed_443
Caption: of patients in the BKT cohort are shown in Table 1 and Supplementary Table **S1**  Supplementary Tables
Genes (12): IK, RFPL1, CCND1, SEPTIN6, PRKAR2B, TES, MDM4, PLXNB1, BTRC, PTPN3, CDC42, BIN1

Column: 41598_2022_12610_MOESM2_ESM.xlsx-Supplementary_Table_S9-Unnamed_444
Caption: of patients in the BKT cohort are shown in Table 1 and Supplementary Table **S1**  Supplementary Tables
Genes (12): IL1A, LRRC32, FLNA, PML, FGFBP1, RINT1, PTPN6, RIOK2, CCND3, CECR2, BCL2, MECP2

Column: 41598_2022_12610_MOESM2_ESM.xlsx-Supplementary_Table_S9-Unnamed_445
Caption: of patients in the BKT cohort are shown in Table 1 and Supplementary Table **S1**  Supplementary Tables
Genes (11): MIIP, IFT172, GML, MEIS2, BRINP2, IL1B, BCL2L1, PMP22, CCNE1, TTLL12, TXLNG

Column: 41598_2022_12610_MOESM2_ESM.xlsx-Supplementary_Table_S9-Unnamed_446
Caption: of patients in the BKT cohort are shown in Table 1 and Supplementary Table **S1**  Supplementary Tables
Genes (11): TM4SF5, GNAI1, CXCL8, MEN1, PTPN22, RFPL1, RIPPLY3, PCID2, ABRAXAS2, PTPN11, RPA1

Column: 41598_2022_12610_MOESM2_ESM.xlsx-Supplementary_Table_S9-Unnamed_447
Caption: of patients in the BKT cohort are shown in Table 1 and Supplementary Table **S1**  Supplementary Tables
Genes (11): IL20RB, IL10, RPA2, GOLGA2, PRKCE, LPIN1, BAX, RHEB, MKI67, TICRR, GAS6

Column: 41598_2022_12610_MOESM2_ESM.xlsx-Supplementary_Table_S9-Unnamed_448
Caption: of patients in the BKT cohort are shown in Table 1 and Supplementary Table **S1**  Supplementary Tables
Genes (11): CPAP, FGFRL1, CTDSP1, RING1, ASCL1, DRC4, IL12A, SEPTIN8, CNOT9, RPA3, SFN

Column: 41598_2022_12610_MOESM2_ESM.xlsx-Supplementary_Table_S9-Unnamed_449
Caption: of patients in the BKT cohort are shown in Table 1 and Supplementary Table **S1**  Supplementary Tables
Genes (11): ZNF830, PKN2, RAD9A, IL12B, GATA1, POU1F1, BCL6, PPP2R3B, CEP68, FOXO4, RPL24

Column: 41598_2022_12610_MOESM2_ESM.xlsx-Supplementary_Table_S9-Unnamed_450
Caption: of patients in the BKT cohort are shown in Table 1 and Supplementary Table **S1**  Supplementary Tables
Genes (11): RPL26, FBXL7, HDAC8, DLL4, RAD17, RNF2, FBXO2, ILK, MNAT1, GPR3, SLFN11

Column: 41598_2022_12610_MOESM2_ESM.xlsx-Supplementary_Table_S9-Unnamed_451
Caption: of patients in the BKT cohort are shown in Table 1 and Supplementary Table **S1**  Supplementary Tables
Genes (11): GATA2, KMT2E, PPARD, RPS6, ZW10, MAJIN, RAD21, INCENP, MRE11, PSME4, RINT1

Column: 41598_2022_12610_MOESM2_ESM.xlsx-Supplementary_Table_S9-Unnamed_452
Caption: of patients in the BKT cohort are shown in Table 1 and Supplementary Table **S1**  Supplementary Tables
Genes (11): RRS1, INHA, RPS6KB1, PRKDC, MIIP, ASNS, GATA3, PPARG, SLC39A5, BUB3, RAD51C

Column: 41598_2022_12610_MOESM2_ESM.xlsx-Supplementary_Table_S9-Unnamed_453
Caption: of patients in the BKT cohort are shown in Table 1 and Supplementary Table **S1**  Supplementary Tables
Genes (11): CHAMP1, RPA2, AURKB, FLT3LG, RAD51B, MZT1, NKX2-8, INHBA, RRM2, RCC2, MED1

Column: 41598_2022_12610_MOESM2_ESM.xlsx-Supplementary_Table_S9-Unnamed_454
Caption: of patients in the BKT cohort are shown in Table 1 and Supplementary Table **S1**  Supplementary Tables
Genes (10): PLCB1, KLHL9, GATA6, CCL2, CHMP4C, INS, FBXL22, RPL24, RANBP1, BTG4

Column: 41598_2022_12610_MOESM2_ESM.xlsx-Supplementary_Table_S9-Unnamed_455
Caption: of patients in the BKT cohort are shown in Table 1 and Supplementary Table **S1**  Supplementary Tables
Genes (10): PDS5A, RPL26, FBXO5, BID, KLF4, NSFL1C, RB1, TERB1, PINX1, INSM1

Column: 41598_2022_12610_MOESM2_ESM.xlsx-Supplementary_Table_S9-Unnamed_456
Caption: of patients in the BKT cohort are shown in Table 1 and Supplementary Table **S1**  Supplementary Tables
Genes (11): TEX14, MEIOC, FBXO4, CLSPN, TESC, RPS6, MSH2, TRIP13, BOP1, INSR, RBL1

Column: 41598_2022_12610_MOESM2_ESM.xlsx-Supplementary_Table_S9-Unnamed_457
Caption: of patients in the BKT cohort are shown in Table 1 and Supplementary Table **S1**  Supplementary Tables
Genes (11): HAUS8, WDR62, MGA, MUC1, RPS6KA2, FEZF2, SUSD2, BLM, IRF1, TINF2, RBL2

Column: 41598_2022_12610_MOESM2_ESM.xlsx-Supplementary_Table_S9-Unnamed_458
Caption: of patients in the BKT cohort are shown in Table 1 and Supplementary Table **S1**  Supplementary Tables
Genes (11): MYB, RRM2, IRF6, PLA2G2D, IFT57, CCNI2, KLHL18, GPER1, MEPCE, CNOT8, SENP2

Column: 41598_2022_12610_MOESM2_ESM.xlsx-Supplementary_Table_S9-Unnamed_459
Caption: of patients in the BKT cohort are shown in Table 1 and Supplementary Table **S1**  Supplementary Tables
Genes (12): CCND1, EPCAM, ANAPC1, FBXW11, ITGB1, RNF212, PSMA1, MYBL1, TAOK2, MAPK12, PBRM1, FGF20

Column: 41598_2022_12610_MOESM2_ESM.xlsx-Supplementary_Table_S9-Unnamed_460
Caption: of patients in the BKT cohort are shown in Table 1 and Supplementary Table **S1**  Supplementary Tables
Genes (11): JUN, SIX3, BCL2, APPL2, PSMA2, UBR2, ANKRD2, MYBL2, CCL2, KIF4B, PSMF1

Column: 41598_2022_12610_MOESM2_ESM.xlsx-Supplementary_Table_S9-Unnamed_461
Caption: of patients in the BKT cohort are shown in Table 1 and Supplementary Table **S1**  Supplementary Tables
Genes (12): MYC, ARRB1, P3H2, NCAPD3, FGF21, ADAMTS1, JUNB, RDX, SKP1, CLSPN, PSMA3, NSMCE2

Column: 41598_2022_12610_MOESM2_ESM.xlsx-Supplementary_Table_S9-Unnamed_462
Caption: of patients in the BKT cohort are shown in Table 1 and Supplementary Table **S1**  Supplementary Tables
Genes (12): JUND, PPP2R5C, VPS4B, TSPYL2, GNL3, BCL2L1, SKP2, FBXO43, MAB21L1, USP22, PSMA4, MYH10

Column: 41598_2022_12610_MOESM2_ESM.xlsx-Supplementary_Table_S9-Unnamed_463
Caption: of patients in the BKT cohort are shown in Table 1 and Supplementary Table **S1**  Supplementary Tables
Genes (12): MACROH2A1, RFPL1, SMAD4, TTC28, DDRGK1, PSMA5, FBXW7, BLM, ANK3, KCNA5, NUPR1, PPP1R12A

Column: 41598_2022_12610_MOESM2_ESM.xlsx-Supplementary_Table_S9-Unnamed_464
Caption: of patients in the BKT cohort are shown in Table 1 and Supplementary Table **S1**  Supplementary Tables
Genes (12): SYNJ2BP, CEP41, SMARCD3, RRAGC, LAMTOR2, CLASP1, TOPAZ1, AMELX, MAS1, BCL6, PPP1R12B, PSMA6

Column: 41598_2022_12610_MOESM2_ESM.xlsx-Supplementary_Table_S9-Unnamed_465
Caption: of patients in the BKT cohort are shown in Table 1 and Supplementary Table **S1**  Supplementary Tables
Genes (11): SOX4, SUN1, PSMA7, RINT1, MATK, GIT1, USP17L2, NASP, GCNT2, SETMAR, BABAM2

Column: 41598_2022_12610_MOESM2_ESM.xlsx-Supplementary_Table_S9-Unnamed_466
Caption: of patients in the BKT cohort are shown in Table 1 and Supplementary Table **S1**  Supplementary Tables
Genes (12): MLST8, MAD2L1BP, NBN, RGCC, PSMB1, SIRPG, KIF11, SPAST, MAZ, GDF2, HAUS5, MIIP

Column: 41598_2022_12610_MOESM2_ESM.xlsx-Supplementary_Table_S9-Unnamed_467
Caption: of patients in the BKT cohort are shown in Table 1 and Supplementary Table **S1**  Supplementary Tables
Genes (12): KIF25, CAMK2N1, BRCA1, BMI1, OBSL1, CEP135, SAXO6, ATM, CD46, RPA2, NTMT1, GREM1

Column: 41598_2022_12610_MOESM2_ESM.xlsx-Supplementary_Table_S9-Unnamed_468
Caption: of patients in the BKT cohort are shown in Table 1 and Supplementary Table **S1**  Supplementary Tables
Genes (12): RPA3, SETD2, MSTN, TCIM, YTHDC2, MDK, PPP1R13B, ESPL1, ZFP36L1, FERMT1, IPO5, DRG1

Column: 41598_2022_12610_MOESM2_ESM.xlsx-Supplementary_Table_S9-Unnamed_469
Caption: of patients in the BKT cohort are shown in Table 1 and Supplementary Table **S1**  Supplementary Tables
Genes (12): MDM2, CEP57, GDF9, NEK2, AMBRA1, ZFP36L2, DCLRE1B, RHOA, PSMB2, RRP8, RPL24, CHMP4A

Column: 41598_2022_12610_MOESM2_ESM.xlsx-Supplementary_Table_S9-Unnamed_470
Caption: of patients in the BKT cohort are shown in Table 1 and Supplementary Table **S1**  Supplementary Tables
Genes (12): RPL26, AURKA, PSMB3, MAU2, NEK3, BABAM1, KNTC1, TMEM127, GPR15LG, MECP2, NABP1, GDNF

Column: 41598_2022_12610_MOESM2_ESM.xlsx-Supplementary_Table_S9-Unnamed_471
Caption: of patients in the BKT cohort are shown in Table 1 and Supplementary Table **S1**  Supplementary Tables
Genes (12): BRD7, ADAM17, B4GALT1, SPECC1L, NEUROG1, CCP110, MEF2C, PSMB4, SIPA1, LIMS2, RPS6, RHOB

Column: 41598_2022_12610_MOESM2_ESM.xlsx-Supplementary_Table_S9-Unnamed_472
Caption: of patients in the BKT cohort are shown in Table 1 and Supplementary Table **S1**  Supplementary Tables
Genes (12): PRKAR1A, SKIL, NCAPH, PSMB5, GHRH, NANOGP8, NFE2L1, DLGAP5, RPS6KB1, RACGAP1, MEF2D, TAF1

Column: 41598_2022_12610_MOESM2_ESM.xlsx-Supplementary_Table_S9-Unnamed_473
Caption: of patients in the BKT cohort are shown in Table 1 and Supplementary Table **S1**  Supplementary Tables
Genes (12): MEIS2, CKAP5, IFT122, CTDNEP1, PSMB6, TAF2, NKX3-1, GSPT1, GHRHR, CCL2, BMP2, INCA1

Column: 41598_2022_12610_MOESM2_ESM.xlsx-Supplementary_Table_S9-Unnamed_474
Caption: of patients in the BKT cohort are shown in Table 1 and Supplementary Table **S1**  Supplementary Tables
Genes (12): BID, MSH6, CNOT2, SFI1, TAF10, MAP3K3, IL26, PSMB7, GHSR, SIRT1, SKP1, TRNP1

Column: 41598_2022_12610_MOESM2_ESM.xlsx-Supplementary_Table_S9-Unnamed_475
Caption: of patients in the BKT cohort are shown in Table 1 and Supplementary Table **S1**  Supplementary Tables
Genes (11): PSMB8, NUPR2, EAF2, CNOT3, TMOD3, MAP3K5, SDCBP, INTS3, GJA1, ITGB3BP, CDK1

Column: 41598_2022_12610_MOESM2_ESM.xlsx-Supplementary_Table_S9-Unnamed_476
Caption: of patients in the BKT cohort are shown in Table 1 and Supplementary Table **S1**  Supplementary Tables
Genes (11): NCAPH2, NOX1, KITLG, PKN1, PRDM9, BMP4, CLSPN, PSMD6, CNOT4, LAMTOR4, RYBP

Column: 41598_2022_12610_MOESM2_ESM.xlsx-Supplementary_Table_S9-Unnamed_477
Caption: of patients in the BKT cohort are shown in Table 1 and Supplementary Table **S1**  Supplementary Tables
Genes (12): BUB1, MTBP, PRKG1, MIF, NUGGC, PSMB9, ANAPC2, SMOC2, NPAT, SEPTIN7, BMP7, TARDBP

Column: 41598_2022_12610_MOESM2_ESM.xlsx-Supplementary_Table_S9-Unnamed_478
Caption: of patients in the BKT cohort are shown in Table 1 and Supplementary Table **S1**  Supplementary Tables
Genes (12): STK33, PSMG2, MAPK11, LEP, FOXP1, CNOT7, CBX5, CDC6, BUB1B, BLM, ASCL1, NUMA1
